Gene lists read by software from the paper's tables and supplementary files (Rummagene). Names were converted to human gene symbols, whatever the organism studied; row order is not kept.

Genes (1317): A2M, AAK1, ABAT, ABCD3, ABCE1, ABL1, ABL2, ACAD10, ACAD11, ACADM, ACADSB, ACADVL, ACAT2, ACIN1, ACLY, ACOT9, ACOX1, ACSL3, ACSS3, ACTC1, ACTG1, ACTL6A, ACTN1, ACTR1A, ACTR2, ACTR3, ACVR1, ACVR1B, ACVR2A, ACVR2B, ADAR, ADCK1, ADH5, ADK, AFF1, AFF4, AFG3L2, AGK, AGRN, AHCYL1, AHNAK, AHSA1, AHSG, AIFM1, AIMP1, AIMP2, AK3, AK4, AKR7A2, ALDH18A1, ALDH1A1, ALDH1A2, ALDH1B1, ALDH2, ALDH3A2, ALDH9A1, ALG1, ALPP, ALYREF, ANAPC4, ANAPC5, ANAPC7, ANXA1, ANXA2, ANXA4, ANXA7, AP1B1, AP2A1, AP2A2, AP2B1, AP2M1, AP2S1, AP3B1, AP3M2, APEH, APEX1, APLP2, APOB, ARCN1, ARF4, ARG1, ARGLU1, ARHGEF11, ARID1A, ARK2N, ARL8A, ARPC1B, ARPC2, ARPC3, ARPC4, ASNS, ATAD3A, ATIC, ATP1A1, ATP1B3, ATP2A2, ATP5F1A, ATP5F1B, ATP5F1C, ATP5F1E, ATP5MG, ATP5MJ, ATP5PD, ATP5PO, ATP6V0D1, ATP6V1E1, ATXN10, ATXN2L, AUP1, AURKA, AURKB, AURKC, AXL, AZGP1, AZI2, BAG2, BANF1, BASP1, BAZ1B, BCAS2, BCLAF1, BCR, BLMH, BMP2K, BMPR1A, BMPR1B, BMPR2, BMX, BRAF, BRD2, BRD3, BRSK2, BSG, BST2, BTK, BUB1, BUB3, BYSL, BZW1, BZW2, C2CD5, C3, CA1, CAB39, CABLES1, CAD, CALCOCO2, CALD1, CALM1, CALU, CAMK2B, CAMK2D, CAMK2G, CAMKK1, CAMKK2, CAND1, CAP1, CAPN1, CAPN6, CAPRIN1, CAPZA1, CAPZB, CASK, CASP14, CAT, CAVIN1, CBX3, CBX5, CCAR1, CCNA2, CCNB1, CCNB2, CCNC, CCNE1, CCNE2, CCNH, CCNJ, CCNK, CCNT1, CCNT2, CCT2, CCT3, CCT4, CCT5, CCT6A, CCT7, CCT8, CD55, CD59, CDC16, CDC23, CDC27, CDC37, CDC42, CDC42BPA, CDC42BPB, CDC5L, CDC73, CDK1, CDK10, CDK11B, CDK12, CDK13, CDK16, CDK17, CDK18, CDK2, CDK4, CDK5, CDK6, CDK7, CDK8, CDK9, CDKL5, CEBPZOS, CEP192, CES1, CFL1, CHCHD3, CHD4, CHEK1, CHEK2, CHERP, CHMP1A, CHMP2A, CHMP2B, CHMP3, CHMP4B, CHP1, CHUK, CILK1, CIT, CKAP4, CLK1, CLK3, CLK4, CLTC, CMBL, CNBP, CNDP2, CNN2, CNP, COPA, COPB1, COPB2, COPG1, COPS2, COQ8A, COQ8B, CORO1C, CORO7, COX4I1, COX6C, COXFA4, CP, CPOX, CPSF6, CPT1A, CRYAB, CSE1L, CSF1R, CSK, CSN1S1, CSNK1A1, CSNK1D, CSNK1E, CSNK1G1, CSNK1G3, CSNK2A1, CSNK2A2, CSNK2B, CSRP1, CSTA, CTCF, CTDSPL2, CTNNB1, CTNNBL1, CTNND1, CTPS1, CTR9, CTSA, CTSB, CTTN, CYB5R3, CYC1, CYP11A1, DAP3, DAPK1, DAPK3, DARS1, DARS2, DCAF7, DCD, DCK, DCN, DCTN1, DCTPP1, DDB1, DDOST, DDR1, DDR2, DDX1, DDX17, DDX21, DDX24, DDX3X, DDX41, DDX46, DDX5, DDX54, DECR1, DECR2, DEK, DHCR24, DHCR7, DHRS2, DHRS4, DHX15, DHX30, DHX9, DKC1, DLAT, DLD, DLST, DNAJA1, DNAJA2, DNAJA3, DNAJB11, DNAJC19, DNPH1, DPEP1, DPM1, DPP4, DPYSL2, DSC1, DSP, DSTN, DYNC1H1, DYNC1I2, DYRK1A, DYRK1B, DYRK2, ECH1, ECHDC1, EEA1, EEF1B2, EEF1D, EFCAB14, EFTUD2, EGFR, EHD2, EHMT1, EHMT2, EIF2AK1, EIF2AK2, EIF2AK3, EIF2AK4, EIF2S1, EIF2S2, EIF2S3, EIF3A, EIF3B, EIF3C, EIF3D, EIF3E, EIF3F, EIF3G, EIF3H, EIF3I, EIF3J, EIF3K, EIF3L, EIF3M, EIF4A3, EIF4B, EIF4G1, EIF4G2, EIF5B, EIF6, ELAVL1, ELOB, ELOVL5, EMD, EML4, ENY2, EPB41L3, EPHA1, EPHA2, EPHA3, EPHA4, EPHA5, EPHA7, EPHB1, EPHB2, EPHB3, EPHB4, EPHB6, EPRS1, ERBB4, ERCC2, ERGIC1, ERH, ERLIN2, ERN1, ERO1A, ERP44, ESYT1, ETF1, EWSR1, EZR, F13A1, FABP5, FADS1, FAF2, FAM117A, FAM120A, FAM222B, FARP1, FARSB, FASN, FASTKD4, FASTKD5, FBL, FBRS, FDXR, FECH, FER, FES, FGA, FGB, FGFR1, FGFR2, FGFR3, FGFR4, FGG, FGR, FIBP, FIG4, FLII, FLNA, FLNB, FLOT1, FLOT2, FLT4, FN3K, FN3KRP, FRK, FTL, FUBP1, FUS, FYN, G3BP1, G6PD, GAK, GALC, GAPVD1, GAR1, GART, GATD3, GC, GCDH, GCN1, GET3, GGCT, GGH, GLB1, GLOD4, GLS, GLUD1, GLUL, GMPS, GNA11, GNAI2, GNAQ, GNAS, GNG5, GOLGA2, GPC3, GPC6, GRAMD1A, GRB2, GRK2, GRK3, GSK3A, GSK3B, GSKIP, GSN, GSR, GSTK1, GSTP1, GTF2F2, GTF2I, H1-0, H1-2, H1-4, H1-5, H2AX, H2AZ1, HADHA, HADHB, HARS1, HASPIN, HAX1, HBE1, HCFC1, HCK, HDAC1, HDAC10, HDAC2, HDAC6, HDGFL2, HDLBP, HEBP1, HINT1, HIPK1, HIPK2, HIPK3, HIRIP3, HLA-A, HLA-C, HMG20A, HMGA1, HMGA2, HMGN1, HMGN3, HMMR, HNRNPA0, HNRNPA1, HNRNPA2B1, HNRNPA3, HNRNPDL, HNRNPF, HNRNPH1, HNRNPH3, HNRNPK, HNRNPM, HNRNPR, HNRNPU, HNRNPUL1, HNRNPUL2, HP1BP3, HPCAL1, HPGDS, HRNR, HSD11B2, HSD17B1, HSD17B10, HSD17B11, HSD17B12, HSD17B2, HSD17B4, HSD3B1, HSDL2, HSPA1A, HSPA2, HSPA4, HSPA5, HSPA8, HSPA9, HSPB1, HSPH1, HTATSF1, HYOU1, IARS2, IDH3A, IDH3B, IFNLR1, IGF1R, IGF2BP1, IGF2BP2, IGF2BP3, IGF2R, IKBKB, IKBKE, IKBKG, ILF2, ILF3, IMMT, IMPDH2, INCENP, INPPL1, INSR, IPMK, IPO7, IQGAP1, IQGAP2, IRAK1, IRAK4, IRS4, ISOC1, ISOC2, ITGB1, IVD, IWS1, JAK1, JAK2, JAK3, JUP, KARS1, KDR, KHDRBS1, KHSRP, KIF5B, KIT, KPNA2, KPNA3, KPNB1, KRT18, KRT19, KRT27, KRT31, KRT34, KRT36, KRT5, KRT6B, KRT8, KRT80, KRT84, KSR1, LAMTOR3, LARP1, LARS1, LASP1, LATS1, LATS2, LCK, LCP1, LDAF1, LEO1, LETM1, LGALS3BP, LGALS8, LIMK1, LIMK2, LIMS1, LMAN1, LMNA, LMNB1, LOC102724594, LONP1, LPCAT1, LPCAT3, LRRC59, LRRK2, LSM14A, LTF, LTV1, LUC7L, LUC7L2, LUC7L3, LYN, LYPLA1, LYRM4, MACROH2A1, MAGED2, MAGOHB, MAIP1, MANF, MAOA, MAP2K1, MAP2K2, MAP2K3, MAP2K4, MAP2K5, MAP2K6, MAP3K1, MAP3K10, MAP3K11, MAP3K12, MAP3K15, MAP3K2, MAP3K20, MAP3K21, MAP3K3, MAP3K4, MAP3K5, MAP3K6, MAP3K7, MAP3K9, MAP4, MAP4K1, MAP4K2, MAP4K3, MAP4K4, MAP4K5, MAPK1, MAPK11, MAPK14, MAPK3, MAPK6, MAPK7, MAPK8, MAPK9, MAPKAPK3, MAPKAPK5, MAPRE1, MARK1, MARK2, MARK3, MARK4, MAST3, MAST4, MAT2A, MCCC2, MCM4, MCM5, MCM7, MDN1, MED23, MELK, MELTF, MERTK, MESD, MET, MFAP1, MICOS13, MIF, MINK1, MKNK1, MKNK2, MNAT1, MOB1B, MOB2, MOGS, MPC2, MPV17, MRPL12, MRPL17, MRPL47, MRPL57, MRPS10, MRPS15, MRPS2, MRPS21, MRPS22, MRPS23, MRPS26, MRPS27, MRPS28, MRPS31, MRPS34, MRPS35, MRPS7, MRPS9, MRTO4, MSH6, MST1R, MTA2, MTDH, MTHFD1, MTREX, MYBBP1A, MYH10, MYH9, MYL12B, MYL4, MYL6, MYLK, MYLK3, MYO1B, MYO1C, MYO1D, NAA15, NAGK, NAP1L1, NARS1, NCBP1, NCBP2AS2, NDUFA6, NDUFAF4, NEK1, NEK2, NEK3, NEK6, NEK7, NEK9, NHERF1, NHP2, NIPSNAP1, NLK, NME4, NMT1, NOL7, NOLC1, NONO, NOP56, NPEPPS, NPM1, NQO1, NQO2, NSDHL, NSFL1C, NT5E, NTRK1, NUAK1, NUCB2, NUCKS1, NUCLEOLIN, NUDC, NUDT21, NUMA1, NUP155, NUP205, OAT, OSBPL3, OSBPL8, OSGEP, OXSR1, P3H3, PABPC4, PACSIN3, PAF1, PAG1, PAICS, PAK4, PARP1, PARP16, PCBP1, PCBP2, PCGF3, PCGF5, PCK2, PCYOX1, PCYT1A, PDCD5, PDCD6, PDCD6IP, PDE10A, PDE12, PDGFRB, PDIA4, PDIK1L, PDLIM5, PDPK1, PDS5B, PDXK, PELP1, PFKL, PFKP, PFN1, PGAM5, PGK1, PGM3, PGRMC2, PHB1, PHB2, PHF14, PHF5A, PHF6, PHGDH, PHKA2, PHKB, PHKG2, PIKFYVE, PIM1, PIM2, PIM3, PIP4K2A, PIP4K2B, PIP4K2C, PKMYT1, PKN1, PKN2, PKN3, PLD3, PLIN2, PLIN3, PLK1, PLK4, PLOD1, PMPCA, PMPCB, PNN, POLR2A, POLR2B, POLR2C, POLR2D, POLR2E, POLR2H, POLR2J, POLR2L, PON2, POR, PPIA, PPIH, PPP1CB, PPP1R10, PPP2CA, PPP2R1A, PPP4C, PPP4R2, PPP4R3A, PPP6C, PPT1, PRDX4, PRKAA1, PRKAA2, PRKAB1, PRKAB2, PRKACA, PRKACB, PRKAG1, PRKAG2, PRKAR2A, PRKCA, PRKCB, PRKCD, PRKCQ, PRKCZ, PRKD1, PRKD2, PRKD3, PRKDC, PRKG1, PRKX, PRMT5, PRNP, PRP4K, PRPF19, PRPF4, PRPF40A, PRPF6, PRPF8, PSAP, PSAT1, PSG1, PSMA1, PSMA2, PSMA3, PSMA4, PSMA5, PSMA6, PSMA7, PSMB5, PSMB7, PSMC2, PSMC5, PSMC6, PSMD1, PSMD12, PSMD13, PSMD2, PSMD3, PSME1, PSTPIP2, PTCD3, PTGR1, PTK2, PTK2B, PTRH2, PUF60, PURA, PYCR1, PYCR2, RAB10, RAB11B, RAB14, RAB18, RAB1A, RAB1B, RAB2A, RAB35, RAB5C, RAB6A, RAC1, RACK1, RAD23B, RALA, RANBP2, RARS1, RB1, RBBP6, RBBP7, RBL1, RBM10, RBM14, RBM17, RBM25, RBM39, RBM4, RBM8A, RBMX, RCN1, RDX, RHAG, RING1, RIOK2, RIPK2, RNF169, RNF2, RNH1, RO60, ROCK1, ROCK2, RPL10, RPL10A, RPL11, RPL12, RPL13, RPL13A, RPL14, RPL18A, RPL21, RPL23, RPL23A, RPL24, RPL26, RPL27, RPL27A, RPL28, RPL3, RPL30, RPL31, RPL35, RPL35A, RPL36A, RPL5, RPL6, RPL7, RPL7A, RPL8, RPLP0, RPLP2, RPN1, RPN2, RPRD1B, RPS10, RPS11, RPS12, RPS13, RPS14, RPS15, RPS15A, RPS16, RPS17, RPS18, RPS19, RPS2, RPS20, RPS21, RPS23, RPS24, RPS25, RPS26, RPS27, RPS27A, RPS28, RPS3, RPS3A, RPS4X, RPS5, RPS6, RPS6KA1, RPS6KA3, RPS6KA4, RPS6KA5, RPS6KA6, RPS7, RPS8, RPS9, RPSA, RRBP1, RSF1, RTCB, RTF1, RTRAF, RUVBL1, RUVBL2, S100A11, S100A8, S100P, SACK1A, SACK1B, SACK1D, SACK1G, SAFB, SAP18, SAP30BP, SAR1A, SART3, SCAF4, SCARB1, SCCPDH, SDC2, SDHA, SDHB, SEC13, SEC22B, SEC24C, SEC61A1, SEPTIN7, SERBP1, SERPINA1, SERPINB1, SERPINB2, SERPINB9, SERPINH1, SF1, SF3A1, SF3A2, SF3B1, SF3B2, SF3B3, SFPQ, SGK2, SGK3, SIGMAR1, SIK1, SIK2, SIK3, SIN3A, SKIC8, SKP1, SLC16A1, SLC1A5, SLC25A1, SLC25A10, SLC25A11, SLC25A17, SLC25A22, SLC25A24, SLC25A3, SLC25A4, SLC25A5, SLC2A1, SLC3A2, SLC7A5, SLK, SMARCA4, SMARCA5, SMARCC1, SMARCC2, SMARCE1, SMC1A, SMC3, SNCA, SND1, SNRNP200, SNRNP40, SNRNP70, SNRPA, SNRPA1, SNRPB, SNRPB2, SNRPC, SNRPD1, SNRPD2, SNRPD3, SNU13, SNW1, SNX24, SNX3, SON, SPR, SPTAN1, SPTBN1, SPTLC1, SRC, SREK1, SRP14, SRP72, SRP9, SRPRB, SRRM2, SRRT, SRSF1, SRSF10, SRSF2, SRSF3, SRSF4, SRSF5, SRSF6, SRSF7, SRSF9, SSR4, SSRP1, STK10, STK11, STK16, STK17A, STK17B, STK3, STK33, STK35, STK38, STK38L, STK39, STK4, STOML2, STRADA, STRAP, STT3A, SUB1, SUCLA2, SUGP2, SULT1A3, SUPT16H, SUPT5H, SUPT6H, SURF4, SYK, SYNCRIP, TAB1, TAGLN, TAGLN2, TANK, TAOK1, TAOK2, TAOK3, TARDBP, TARS1, TBK1, TBKBP1, TBP, TCOF1, TCP1, TEC, TECR, TEK, TELO2, TESK1, TESK2, TFAM, TFB2M, TFG, TFRC, TGFBR1, TGFBR2, TGM3, THEM6, THRAP3, TIAL1, TIE1, TIMM50, TIMM8A, TLK1, TLN1, TMED10, TMEM109, TMEM33, TMEM43, TMPO, TMT1A, TMX3, TNIK, TNK1, TNK2, TNPO1, TOMM5, TOP1, TOP2A, TOP2B, TP53RK, TPM1, TPM3, TPM4, TPPP3, TPR, TPRKB, TRA2A, TRA2B, TRAF2, TRIM28, TRIP13, TROAP, TSFM, TSG101, TSN, TTC14, TTK, TUBB, TUBB6, TUFM, TXLNA, TXN, TXNDC17, TXNRD1, TYK2, U2AF2, U2SURP, UBA1, UBA2, UBTF, UGDH, UGGT1, ULK1, ULK3, UPF1, USP9X, USP9Y, UTP20, VAC14, VARS1, VCP, VDAC1, VDAC2, VIL1, VIM, VPS35, VPS4B, WDR1, WDR18, WDR44, WEE1, XPO1, XPO5, YBX1, YES1, YWHAB, YWHAE, YWHAG, YWHAH, YWHAQ, YWHAZ, ZC3H18, ZMYND8, ZRANB2
Column: mmc1.xlsx-Lysate_mix_4-gene_name

Genes (1118): A2M, AAK1, ABCE1, ABL1, ABL2, ACAD10, ACAD11, ACADSB, ACIN1, ACLY, ACOX1, ACSL3, ACTC1, ACTG1, ACTL6A, ACTR2, ACTR3, ACVR1, ACVR1B, ACVR2A, ACVR2B, ADCK1, ADNP, AFF1, AFF4, AFG3L2, AGK, AGRN, AHCYL1, AHNAK, AHSG, AIFM1, AK2, ALDH18A1, ALDH1A1, ALDH1A2, ALDH1B1, ALDH2, ALDH3A2, ALG1, ALPP, ALYREF, ANAPC1, ANAPC5, ANAPC7, ANKRD54, ANP32A, ANP32B, ANXA1, ANXA2, ANXA4, AP1B1, AP2A1, AP2A2, AP2B1, AP2M1, AP2S1, AP3B1, APLP2, APOB, APRT, ARG1, ARGLU1, ARK2N, ARPC1B, ARPC4, ATAD3A, ATAD3B, ATP1A1, ATP2A2, ATP5F1A, ATP5F1B, ATP5F1C, ATP5F1E, ATP5MJ, ATP5PO, ATP6V0A1, ATP6V0D1, AUP1, AURKA, AURKB, AURKC, AXIN1, AXIN2, AZGP1, AZI2, BAG2, BANF1, BASP1, BAZ1B, BCAS2, BCLAF1, BCR, BLMH, BMP2K, BMPR1A, BMPR1B, BMPR2, BMX, BRAF, BRD2, BRD4, BRD9, BRSK2, BSG, BST2, BTF3, BTK, BUB1, BUB3, BYSL, BZW2, C2CD5, C3, CAB39, CABLES1, CAD, CALCOCO2, CALM1, CAMK2B, CAMK2D, CAMK2G, CAMKK1, CAMKK2, CAND1, CANX, CAPN1, CAPN6, CAPRIN1, CAPZB, CASK, CAT, CAVIN1, CBX3, CBX5, CCAR1, CCNA2, CCNB1, CCNB2, CCNC, CCNE1, CCNH, CCNK, CCNQ, CCNT1, CCNT2, CCT2, CCT3, CCT4, CCT5, CCT6A, CCT8, CD55, CD59, CDC16, CDC23, CDC27, CDC37, CDC42BPA, CDC42BPB, CDC5L, CDC7, CDC73, CDK1, CDK10, CDK11B, CDK12, CDK13, CDK16, CDK17, CDK18, CDK2, CDK5, CDK6, CDK7, CDK8, CDK9, CDKL5, CEBPZOS, CENPB, CEP192, CHCHD3, CHD4, CHEK1, CHEK2, CHERP, CHMP1A, CHMP2A, CHMP2B, CHMP3, CHMP4B, CHUK, CILK1, CIT, CKAP4, CLK1, CLK3, CLTA, CLTC, CNBP, CNP, COPB1, COQ8A, COX4I1, COX6C, COXFA4, CPOX, CPVL, CREBBP, CRYAB, CSE1L, CSH2, CSK, CSN1S1, CSNK1A1, CSNK1D, CSNK1E, CSNK1G1, CSNK2A1, CSNK2A2, CSNK2B, CSTA, CTCF, CTDSPL2, CTNNB1, CTNND1, CTPS1, CTR9, CTSA, CTSB, CYB5R3, CYC1, CYP11A1, CYP19A1, DAP3, DAPK1, DAPK3, DARS1, DCAF7, DCD, DCK, DCN, DCTN2, DCTPP1, DCXR, DDB1, DDOST, DDR1, DDR2, DDX17, DDX21, DDX24, DDX3X, DDX41, DDX42, DDX46, DDX5, DDX54, DECR2, DEK, DHCR24, DHCR7, DHRS2, DHRS3, DHRS4, DHX15, DHX30, DHX9, DKC1, DNAJA1, DNAJA2, DNAJA3, DNAJB11, DPEP1, DPM1, DSC1, DSG1, DSP, DSTYK, DYNC1H1, DYNLL1, DYRK1A, DYRK1B, DYRK2, ECH1, EEF1D, EFCAB14, EFTUD2, EGFR, EHMT1, EHMT2, EIF2AK1, EIF2AK3, EIF2AK4, EIF3A, EIF3B, EIF3C, EIF3D, EIF3E, EIF3F, EIF3G, EIF3H, EIF3I, EIF3J, EIF3K, EIF3L, EIF3M, EIF4A3, EIF5B, ELAVL1, ELOB, ELOC, EML4, EP300, EPHA1, EPHA2, EPHA3, EPHA4, EPHA5, EPHA7, EPHB1, EPHB2, EPHB3, EPHB4, EPHB6, EPRS1, ERBB4, ERCC2, ERGIC1, ERH, ERN1, EWSR1, EZR, FABP5, FAF2, FAM117A, FAM222B, FARP1, FASN, FASTKD2, FASTKD5, FBL, FBRS, FDXR, FECH, FER, FES, FGA, FGB, FGFR1, FGFR2, FGFR3, FGFR4, FGG, FGR, FIBP, FIG4, FLG2, FLNA, FLOT1, FLOT2, FLT4, FN3K, FN3KRP, FRK, FUBP1, FUS, FYN, GAK, GANAB, GAPVD1, GAR1, GATD3, GCDH, GCN1, GFPT1, GGCX, GGH, GIMAP2, GLB1, GLS, GLUL, GNA11, GNAI2, GNAQ, GNG5, GOLGA2, GPC1, GPC3, GPC6, GPX7, GRAMD1A, GRK2, GRK3, GSK3A, GSK3B, GSKIP, GSN, GSPT1, GSR, GSTP1, GTF2F2, GTF2I, H1-0, H1-2, H1-4, H1-5, H2AX, H2AZ1, H2BC21, H2BC26, HACD3, HADHA, HADHB, HASPIN, HCFC1, HCK, HDAC1, HDAC10, HDAC6, HDGFL2, HEBP1, HEXIM1, HIPK1, HIPK2, HIPK3, HIRIP3, HLA-C, HMG20A, HMGA1, HMGB1, HMGB3, HMGN1, HMGN2, HNRNPA1, HNRNPA2B1, HNRNPA3, HNRNPC, HNRNPDL, HNRNPF, HNRNPH1, HNRNPK, HNRNPLL, HNRNPM, HNRNPR, HNRNPU, HNRNPUL1, HNRNPUL2, HP1BP3, HPCAL1, HPGDS, HPRT1, HSD11B2, HSD17B1, HSD17B10, HSD17B11, HSD17B12, HSD17B4, HSD3B1, HSPA1A, HSPA2, HSPA5, HSPA8, HSPA9, HSPB1, HTATSF1, IFNLR1, IGF1R, IGF2BP1, IGF2BP3, IGF2R, IKBKB, IKBKE, IKBKG, ILF2, ILF3, ILK, IMMT, INCENP, INPPL1, INSR, IPMK, IPO5, IPO7, IQGAP1, IQGAP2, IRAK1, IRAK3, IRAK4, IRS4, ISOC1, ISOC2, ITGB1, IWS1, JAK1, JAK2, JAK3, JUP, KDR, KHSRP, KIT, KMT2A, KPNA2, KPNB1, KRT10, KRT18, KRT19, KRT2, KRT36, KRT5, KRT6B, KRT77, KRT78, KRT8, KSR1, LAP3, LARP1, LASP1, LATS1, LATS2, LCK, LDAF1, LEO1, LETMD1, LGALS3BP, LGALS8, LIMK1, LIMK2, LIMS1, LMNA, LMNB1, LOC102724594, LPCAT1, LRPPRC, LRRK2, LSM14A, LTF, LTV1, LUC7L, LUC7L2, LUC7L3, LUZP1, LYN, MACROH2A1, MACROH2A2, MAGOHB, MAIP1, MAP2K2, MAP2K3, MAP2K4, MAP2K5, MAP2K6, MAP3K1, MAP3K10, MAP3K11, MAP3K15, MAP3K2, MAP3K20, MAP3K21, MAP3K3, MAP3K4, MAP3K5, MAP3K6, MAP3K7, MAP3K9, MAP4, MAP4K1, MAP4K2, MAP4K3, MAP4K4, MAP4K5, MAP7D1, MAPK1, MAPK11, MAPK14, MAPK3, MAPK6, MAPK7, MAPK8, MAPK9, MAPKAPK5, MAPRE1, MARK1, MARK2, MARK3, MARK4, MAST3, MAST4, MAT2A, MATR3, MCM3, MCM6, MELK, MERTK, MET, MFAP1, MINK1, MKNK1, MKNK2, MLLT1, MNAT1, MOB1B, MPV17, MRPL47, MRPL57, MRPS15, MRPS2, MRPS22, MRPS23, MRPS26, MRPS27, MRPS34, MRPS35, MRPS7, MRPS9, MSH6, MST1R, MTA2, MTREX, MYBBP1A, MYH10, MYH9, MYL12B, MYL4, MYL6, MYLK, MYLK3, MYO1B, MYO1C, NACA, NAGK, NAP1L1, NAP1L4, NARS1, NDUFA6, NEK1, NEK2, NEK3, NEK6, NEK7, NEK9, NEU1, NHP2, NIPSNAP1, NLK, NME4, NOL7, NOLC1, NONO, NOP56, NPM1, NQO1, NQO2, NSDHL, NT5E, NTRK1, NUAK1, NUCKS1, NUCLEOLIN, NUDC, NUDT18, NUDT21, NUMA1, NUP205, NUP93, OSBPL3, OSGEP, P3H3, P4HA1, PABPC1, PABPC4, PABPN1, PACSIN2, PACSIN3, PAF1, PAG1, PAICS, PAK4, PARP1, PARP16, PCBP1, PCGF3, PCGF5, PCYOX1, PCYT1A, PDAP1, PDCD6, PDCD6IP, PDE10A, PDGFRA, PDGFRB, PDIK1L, PDPK1, PDXK, PELP1, PFKL, PGAM5, PGRMC1, PGRMC2, PHB1, PHB2, PHF14, PHF5A, PHGDH, PHKA2, PHKB, PHKG2, PIKFYVE, PIM1, PIM2, PIM3, PIP, PIP4K2A, PIP4K2B, PIP4K2C, PKMYT1, PKN1, PKN2, PKN3, PLD3, PLG, PLK1, PLK4, PLS3, PNN, POLR2A, POLR2B, POLR2C, POLR2E, POLR2G, POLR2H, POLR2L, POR, PPM1G, PPP1CA, PPP1R12A, PPP2CA, PPP2R1A, PPP4C, PPP4R3A, PPP6C, PRDX3, PRDX4, PRKAA1, PRKAA2, PRKAB1, PRKAB2, PRKACA, PRKAG1, PRKAG2, PRKAR2A, PRKCA, PRKCB, PRKCD, PRKCQ, PRKD1, PRKD2, PRKD3, PRKDC, PRKG1, PRKX, PRMT1, PRNP, PRP4K, PRPF19, PRPF40A, PRPF6, PRPF8, PRSS3, PSMA1, PSMA4, PSMA5, PSMB6, PSMC5, PSMC6, PSMD13, PSMD3, PSTPIP2, PTCD3, PTGES3, PTGR1, PTK2, PTK2B, PUF60, PXN, PYCR1, RAB10, RAB11B, RAB14, RAB18, RAB1A, RAB1B, RAB2A, RAB35, RAB5C, RAB7A, RACK1, RALY, RANBP2, RANGAP1, RB1, RBBP6, RBBP7, RBM10, RBM14, RBM17, RBM25, RBM39, RBM4, RBM8A, RBMX, RCC2, RCN1, REEP5, RING1, RIOK2, RIPK2, RNF169, RNF2, RNPS1, ROCK1, ROCK2, RPL10, RPL10A, RPL11, RPL12, RPL13, RPL13A, RPL14, RPL15, RPL17, RPL18A, RPL21, RPL23, RPL23A, RPL24, RPL26, RPL27, RPL27A, RPL28, RPL3, RPL30, RPL34, RPL35, RPL35A, RPL37A, RPL38, RPL4, RPL5, RPL6, RPL7, RPL7A, RPL8, RPLP0, RPLP2, RPN1, RPRD1B, RPS10, RPS11, RPS12, RPS13, RPS14, RPS15A, RPS16, RPS17, RPS18, RPS19, RPS2, RPS20, RPS21, RPS23, RPS24, RPS25, RPS27, RPS27A, RPS28, RPS3, RPS3A, RPS4X, RPS5, RPS6, RPS6KA1, RPS6KA3, RPS6KA4, RPS6KA5, RPS6KA6, RPS7, RPS8, RPS9, RPSA, RRBP1, RRP7A, RSF1, RTCB, RTF1, RTN4, RUVBL1, RUVBL2, S100A7, S100P, SACK1A, SACK1B, SACK1D, SACK1G, SACK1H, SAFB, SAFB2, SAP18, SAP30BP, SART3, SDC1, SDC2, SDHA, SEC13, SEC16A, SEC22B, SEC61A1, SEC63, SERBP1, SERPINA1, SERPINB1, SERPINB2, SERPINH1, SET, SF3A1, SF3A2, SF3A3, SF3B1, SF3B2, SF3B3, SF3B4, SFPQ, SGK2, SGK3, SHMT2, SIK2, SIK3, SIN3A, SKIC8, SKP1, SLC16A1, SLC1A5, SLC25A1, SLC25A10, SLC25A17, SLC25A24, SLC25A3, SLC25A4, SLC25A5, SLC2A1, SLC39A14, SLC3A2, SLK, SMARCA4, SMARCA5, SMARCC1, SMARCC2, SMARCE1, SMU1, SNRNP200, SNRNP40, SNRNP70, SNRPA, SNRPB, SNRPC, SNRPD2, SNRPD3, SNW1, SNX6, SON, SORT1, SPR, SPTAN1, SPTBN1, SPTLC1, SRC, SREK1, SRFBP1, SRI, SRP68, SRPRB, SRRM1, SRRT, SRSF1, SRSF10, SRSF11, SRSF2, SRSF3, SRSF4, SRSF5, SRSF6, SRSF7, SRSF9, SSR4, SSRP1, STK10, STK11, STK16, STK17A, STK17B, STK3, STK33, STK35, STK38, STK38L, STK39, STK4, STOM, STOML2, STRADA, STT3A, SUB1, SUPT16H, SUPT5H, SUPT6H, SURF4, SYK, SYNCRIP, TAB1, TAF1A, TAF1B, TANK, TAOK1, TAOK2, TAOK3, TBK1, TBKBP1, TBP, TCOF1, TCP1, TEC, TECR, TEK, TELO2, TESK1, TESK2, TEX10, TFG, TFRC, TGFBR1, TGFBR2, TGM3, THEM6, THRAP3, TIMCC, TIMM50, TLN1, TMEM109, TMEM33, TMT1A, TNIK, TNK1, TNK2, TNPO1, TOMM5, TOP1, TOP2A, TOP2B, TP53RK, TPM1, TPM3, TPM4, TPPP3, TPRKB, TRA2A, TRA2B, TRAF2, TRAP1, TRIM26, TRIM28, TROAP, TSPYL2, TSR1, TTC14, TTK, TUBB, TUBB2B, TUBB3, TUFM, TXLNA, TYK2, U2AF2, U2SURP, UBA1, UBE2G2, UBTF, UGGT1, ULK1, ULK3, VAC14, VCL, VCP, VCX2, VDAC1, VDAC2, VIL1, VIM, VPS4A, WDR18, WDR44, WEE1, XPO1, XPO5, XPOT, YARS1, YBX1, YES1, YWHAB, YWHAE, YWHAG, YWHAH, YWHAQ, YWHAZ, ZC3H18, ZMYND8, ZNF267, ZNF687, ZRANB2
Column: mmc1.xlsx-Lysate_mix_5-gene_name

Genes (1432): A2M, AAK1, AARS1, ABAT, ABCD3, ABCE1, ABCF1, ABL1, ABL2, ACAA2, ACAD10, ACAD11, ACADM, ACADS, ACADSB, ACADVL, ACIN1, ACLY, ACO2, ACOT9, ACOX1, ACP1, ACSL1, ACSL3, ACSS3, ACTC1, ACTG1, ACTL6A, ACTN1, ACTN4, ACTR2, ACTR3, ACVR1, ACVR1B, ACVR2A, ACVR2B, ADAR, ADCK1, ADH5, ADK, AFF1, AFF4, AGK, AGRN, AGT, AHCY, AHCYL1, AHNAK, AHSA1, AHSG, AIFM1, AIMP2, AK2, AK3, AK4, AKR1B1, AKR1C1, ALDH18A1, ALDH1A1, ALDH1A2, ALDH1B1, ALDH2, ALDH3A2, ALDH4A1, ALDH6A1, ALDH9A1, ALG1, ALPP, ALYREF, ANAPC1, ANAPC4, ANAPC5, ANAPC7, ANP32A, ANP32B, ANXA1, ANXA2, ANXA4, ANXA5, ANXA7, AP1B1, AP1G1, AP2A1, AP2A2, AP2B1, AP2M1, AP2S1, AP3B1, APEX1, API5, APLP2, APMAP, APOA1, APOB, APOE, APRT, ARCN1, ARF4, ARG1, ARGLU1, ARK2N, ARL1, ARPC2, ARPC3, ARPC4, ASNS, ASPH, ATAD3A, ATIC, ATP1A1, ATP2A2, ATP5F1A, ATP5F1B, ATP5F1C, ATP5F1D, ATP5F1E, ATP5MG, ATP5PD, ATP5PO, ATP6V0A1, ATP6V0D1, ATP6V1A, ATXN2L, AUP1, AURKA, AURKB, AURKC, AXIN2, AZGP1, AZI2, B2M, BAG2, BANF1, BASP1, BAZ1B, BCAS2, BCLAF1, BCR, BLMH, BLVRA, BLVRB, BMP2K, BMPR1A, BMPR1B, BMPR2, BMX, BRAF, BRD3, BRD4, BRD9, BRSK2, BSG, BTF3, BTK, BUB1, BUB3, BYSL, BZW1, BZW2, C1QBP, C2CD5, C3, CAB39, CABLES1, CABLES2, CAD, CALCOCO2, CALD1, CALM1, CALML5, CALR, CALU, CAMK2B, CAMK2D, CAMK2G, CAMKK1, CAMKK2, CAND1, CAPN1, CAPRIN1, CAPZA1, CAPZA2, CAPZB, CASP14, CAT, CAVIN1, CBR1, CBX3, CBX5, CCAR1, CCAR2, CCNA2, CCNB1, CCNB2, CCNC, CCNE1, CCNH, CCNI, CCNJ, CCNK, CCNQ, CCNT1, CCNT2, CCT2, CCT3, CCT4, CCT5, CCT7, CCT8, CD4, CD55, CD59, CDC16, CDC23, CDC27, CDC37, CDC42, CDC42BPA, CDC42BPB, CDC5L, CDC73, CDK1, CDK10, CDK11B, CDK12, CDK13, CDK16, CDK17, CDK18, CDK2, CDK4, CDK5, CDK6, CDK7, CDK8, CDK9, CDKL5, CEBPZOS, CENPB, CEP192, CERS2, CHCHD3, CHD1, CHD4, CHEK1, CHEK2, CHERP, CHMP1A, CHMP1B, CHMP2A, CHMP2B, CHMP4B, CHMP5, CHP1, CHUK, CILK1, CIRBP, CISD2, CIT, CKAP4, CKAP5, CKB, CLIC1, CLK1, CLK4, CLPX, CLTA, CLTC, CNBP, CNDP2, CNP, CNPY2, COPA, COPB1, COPB2, COPG1, COPS2, COPS5, COQ8A, CORO1C, COX6C, COXFA4, CP, CPOX, CPVL, CRKL, CRYAB, CRYZ, CSDE1, CSE1L, CSF1R, CSH2, CSK, CSN1S1, CSNK1A1, CSNK1D, CSNK1E, CSNK1G1, CSNK1G2, CSNK2A1, CSNK2A2, CSNK2B, CSRP1, CSTA, CTCF, CTNNB1, CTPS1, CTR9, CTSA, CTSB, CTSC, CTSD, CYB5B, CYB5R3, CYP11A1, DAP3, DAPK1, DAPK3, DARS1, DCAF7, DCD, DCK, DCN, DCTPP1, DCXR, DDB1, DDOST, DDR1, DDR2, DDT, DDX1, DDX17, DDX21, DDX24, DDX3X, DDX41, DDX46, DDX5, DDX54, DECR1, DECR2, DEK, DHCR24, DHCR7, DHRS2, DHRS3, DHRS4, DHX15, DHX30, DHX9, DIAPH1, DKC1, DLAT, DLD, DLST, DNAJA1, DNAJA2, DNAJA3, DNAJB1, DNAJB11, DNAJC8, DPEP1, DPM1, DPP4, DPYSL2, DSC1, DSC3, DSG1, DSP, DYNC1H1, DYNC1I2, DYNLL1, DYRK1A, DYRK1B, DYRK2, ECH1, ECI1, EEA1, EEF1D, EEF1G, EEF2, EFCAB14, EFTUD2, EGFR, EHMT1, EHMT2, EIF2AK1, EIF2AK3, EIF2AK4, EIF2S1, EIF3A, EIF3B, EIF3C, EIF3D, EIF3E, EIF3F, EIF3G, EIF3H, EIF3I, EIF3J, EIF3K, EIF3L, EIF3M, EIF4A3, EIF4B, EIF4G1, EIF5, EIF5B, ELAVL1, ELOB, EML4, ENY2, EPDR1, EPHA1, EPHA2, EPHA3, EPHA4, EPHA5, EPHA7, EPHB1, EPHB2, EPHB3, EPHB4, EPHB6, EPPK1, EPRS1, ERBB4, ERCC2, ERGIC1, ERH, ERN1, ERP44, ESD, ETFA, EWSR1, EZR, F13A1, FABP5, FAF2, FAHD1, FAM117A, FAM120A, FAM222B, FARP1, FASN, FASTKD5, FBL, FBRS, FDFT1, FDX1, FDXR, FECH, FER, FES, FGA, FGB, FGFR1, FGFR2, FGFR3, FGFR4, FGG, FGR, FH, FHL1, FIBP, FIG4, FKBP1A, FKBP4, FLG, FLOT1, FLOT2, FLT4, FN3K, FN3KRP, FRK, FTH1, FUBP1, FUBP3, FUS, FYN, G3BP1, GAK, GAPDH, GAPVD1, GAR1, GART, GATD3, GCDH, GCN1, GDI2, GET3, GFM1, GFPT1, GGCT, GGH, GLB1, GLOD4, GLS, GLUL, GNA11, GNAI2, GNAI3, GNAQ, GNB2, GOLGA2, GOT1, GPC1, GPC3, GPC6, GPI, GPS1, GRAMD1A, GRB2, GRK2, GRK3, GRPEL1, GSK3A, GSK3B, GSKIP, GSN, GSPT1, GSR, GSTK1, GSTO1, GSTP1, GTF2F1, GTF2I, H1-0, H1-2, H1-4, H1-5, H2AX, H2AZ1, H2BC11, HACD3, HACL2, HADH, HADHA, HADHB, HARS1, HASPIN, HBD, HBE1, HCFC1, HCK, HDAC1, HDAC10, HDAC2, HDAC6, HDGF, HDGFL2, HEBP1, HEXIM1, HIBCH, HINT1, HIPK1, HIPK2, HIPK3, HIRIP3, HLA-C, HMG20A, HMGA1, HMGB1, HMGB2, HMGB3, HMGN1, HNRNPA0, HNRNPA1, HNRNPA2B1, HNRNPA3, HNRNPC, HNRNPD, HNRNPDL, HNRNPF, HNRNPH3, HNRNPK, HNRNPL, HNRNPLL, HNRNPM, HNRNPR, HNRNPU, HNRNPUL1, HNRNPUL2, HP1BP3, HPCAL1, HPGDS, HPRT1, HPX, HSD11B2, HSD17B1, HSD17B10, HSD17B11, HSD17B12, HSD17B2, HSD17B4, HSD3B1, HSDL2, HSP90AA1, HSP90B1, HSPA1A, HSPA2, HSPA4, HSPA5, HSPA8, HSPA9, HSPB1, HSPH1, HTATSF1, IARS1, IARS2, IDH3A, IDH3B, IFNLR1, IGF1R, IGF2BP1, IGF2BP3, IKBKB, IKBKE, IKBKG, ILK, IMMT, IMPDH2, INCENP, INPPL1, INSR, IPMK, IPO4, IPO5, IPO7, IQGAP1, IQGAP2, IRAK1, IRAK4, IRS4, ISG15, ISOC1, ISOC2, ITGA6, ITGB1, ITPA, IWS1, JAK1, JAK2, JAK3, JUP, KARS1, KDR, KHDRBS1, KHSRP, KMT2A, KPNA2, KPNB1, KPRP, KRT10, KRT16, KRT18, KRT19, KRT2, KRT31, KRT33B, KRT34, KRT36, KRT6A, KRT77, KRT8, KRT80, KRT84, KRT85, KRT86, KSR1, LAMB1, LAMP1, LAMTOR2, LAP3, LARP1, LARP7, LAS1L, LASP1, LATS1, LATS2, LCK, LCP1, LEO1, LETM1, LGALS1, LGALS3BP, LGALS8, LIMK1, LIMK2, LIMS1, LMNA, LMNB1, LOC102724594, LONP1, LPCAT1, LRPAP1, LRPPRC, LRRC15, LRRC59, LRRK2, LSM14A, LTF, LTV1, LUC7L2, LUC7L3, LUZP1, LYN, LYRM4, LYZ, MACROH2A1, MAGED2, MAIP1, MANF, MAOA, MAP2K1, MAP2K2, MAP2K3, MAP2K4, MAP2K5, MAP2K6, MAP3K1, MAP3K10, MAP3K11, MAP3K13, MAP3K15, MAP3K2, MAP3K20, MAP3K21, MAP3K3, MAP3K4, MAP3K5, MAP3K6, MAP3K7, MAP3K9, MAP4, MAP4K1, MAP4K2, MAP4K3, MAP4K4, MAP4K5, MAPK1, MAPK11, MAPK14, MAPK3, MAPK6, MAPK7, MAPK8, MAPK9, MAPKAPK5, MAPRE1, MARK1, MARK2, MARK3, MARK4, MAST3, MAST4, MASTL, MAT2A, MATR3, MCM2, MCM3, MCM5, MCM6, MCM7, MDH1, MELK, MERTK, MET, MFAP1, MFGE8, MINK1, MKNK1, MKNK2, MLLT1, MNAT1, MOB1B, MOGS, MPC2, MPST, MRPL12, MRPL47, MRPL57, MRPL58, MRPS15, MRPS2, MRPS21, MRPS22, MRPS23, MRPS26, MRPS27, MRPS31, MRPS34, MRPS35, MRPS7, MRPS9, MRTO4, MSH6, MSN, MST1R, MTA2, MTDH, MTREX, MYBBP1A, MYDGF, MYH10, MYH9, MYL12B, MYL6, MYLK, MYLK3, MYO1B, MYO1C, MYO1D, NAGK, NAP1L1, NAP1L4, NAPG, NARS1, NASP, NDUFA6, NEDD8, NEK1, NEK2, NEK3, NEK6, NEK7, NEK9, NEU1, NHP2, NIBAN2, NIPSNAP1, NKRF, NLK, NME4, NMT1, NOL7, NOLC1, NONO, NOP56, NPC2, NPEPPS, NPM1, NQO1, NQO2, NSDHL, NT5E, NTRK1, NUAK1, NUAK2, NUCKS1, NUCLEOLIN, NUDT21, NUMA1, NUP155, NUP205, NUP93, NUTF2, OLA1, OPA1, OSBPL3, OSBPL8, OSGEP, OXSR1, P3H3, P4HA1, PA2G4, PABPC1, PABPC4, PACSIN2, PACSIN3, PAF1, PAG1, PAICS, PAK2, PAK4, PAK5, PARK7, PARP1, PARP16, PCBP1, PCBP2, PCGF3, PCGF5, PCNA, PCYT1A, PDCD5, PDCD6, PDCD6IP, PDE10A, PDGFRB, PDIA4, PDIK1L, PDLIM1, PDPK1, PDXK, PECR, PEX14, PFKL, PGAM1, PGAM5, PGD, PGM1, PGRMC1, PGRMC2, PHB1, PHB2, PHF14, PHF5A, PHF6, PHGDH, PHKA2, PHKG2, PIKFYVE, PIM1, PIM2, PIM3, PIP, PIP4K2A, PIP4K2B, PIP4K2C, PKMYT1, PKN1, PKN2, PKN3, PLD3, PLEC, PLK1, PLK4, PMPCA, PNN, PNO1, PNP, PNPT1, POLR2A, POLR2B, POLR2C, POLR2E, POLR2G, POLR2H, POLR2J, POLR2K, POLR2L, POR, PPA1, PPIF, PPM1G, PPP2CA, PPP2R1A, PPP4C, PPP4R2, PPP4R3A, PPP6C, PPT1, PQBP1, PRDX1, PRDX2, PRDX4, PRKAA1, PRKAA2, PRKAB1, PRKAB2, PRKACA, PRKACB, PRKAG1, PRKAG2, PRKAR1A, PRKAR2A, PRKCA, PRKCB, PRKCD, PRKCQ, PRKCSH, PRKD1, PRKD2, PRKD3, PRKDC, PRKG1, PRKX, PRMT1, PRMT5, PRNP, PROX1, PRP4K, PRPF19, PRPF40A, PRPF6, PRPF8, PRSS3, PSAT1, PSMA1, PSMA2, PSMA3, PSMA4, PSMA5, PSMA6, PSMB2, PSMC2, PSMC3, PSMC5, PSMC6, PSMD1, PSMD12, PSMD13, PSMD14, PSMD2, PSMD3, PSMD6, PSME1, PSME3, PSME3IP1, PSPC1, PSTPIP2, PTBP1, PTCD3, PTGES3, PTGR1, PTK2, PTK2B, PTPN1, PUF60, PURA, PYCR1, PYCR2, PYGL, RAB10, RAB14, RAB18, RAB1A, RAB1B, RAB21, RAB27A, RAB2A, RAB35, RAB5C, RAB7A, RAC1, RACK1, RAD23B, RALA, RALY, RANBP1, RANBP2, RANGAP1, RAP1B, RASSF2, RASSF4, RB1, RBBP4, RBBP6, RBBP7, RBL1, RBM10, RBM14, RBM17, RBM25, RBM28, RBM39, RBM4, RBMX, RCC2, RCN1, REEP5, RHOA, RING1, RIOK2, RIPK2, RNF169, RNF2, RNH1, RO60, ROCK1, ROCK2, RPA1, RPL10, RPL10A, RPL11, RPL12, RPL13, RPL13A, RPL14, RPL17, RPL18A, RPL21, RPL23, RPL23A, RPL24, RPL26, RPL27, RPL27A, RPL28, RPL3, RPL30, RPL35, RPL35A, RPL37A, RPL4, RPL5, RPL6, RPL7, RPL7A, RPLP0, RPLP1, RPLP2, RPN1, RPN2, RPRD1B, RPS10, RPS11, RPS12, RPS13, RPS14, RPS15, RPS15A, RPS16, RPS17, RPS18, RPS19, RPS2, RPS20, RPS21, RPS23, RPS24, RPS25, RPS26, RPS27, RPS27A, RPS28, RPS29, RPS3, RPS3A, RPS4X, RPS5, RPS6, RPS6KA1, RPS6KA3, RPS6KA4, RPS6KA5, RPS6KA6, RPS7, RPS8, RPS9, RPSA, RRAS2, RRP7A, RSF1, RSU1, RTCB, RTL1, RTN4, RTRAF, RUVBL1, RUVBL2, S100A11, S100A7, S100A8, S100A9, SACK1A, SACK1B, SACK1D, SACK1G, SAFB, SAP18, SAP30BP, SAR1A, SART3, SCCPDH, SCO2, SDC1, SDC2, SDHA, SDHB, SEC13, SEC16A, SEC22B, SEC61A1, SEPTIN7, SEPTIN9, SERPINA1, SERPINA3, SERPINB1, SERPINB12, SERPINB2, SERPINB3, SERPINH1, SET, SF1, SF3A1, SF3A2, SF3A3, SF3B1, SF3B2, SF3B3, SFPQ, SGK2, SGK3, SGTA, SIK2, SIK3, SIN3A, SKIC8, SKP1, SLC1A5, SLC25A10, SLC25A11, SLC25A24, SLC25A3, SLC25A4, SLC25A5, SLC2A1, SLC39A7, SLC3A2, SLC7A5, SLK, SMARCA4, SMARCA5, SMARCC1, SMARCC2, SMC1A, SMU1, SNCA, SND1, SNRNP200, SNRNP70, SNRPA, SNRPB, SNRPC, SNRPD1, SNRPD2, SNRPD3, SNRPG, SNU13, SNW1, SNX6, SNX9, SON, SORT1, SPCS2, SPR, SPTAN1, SPTBN1, SPTLC1, SRC, SRP9, SRPK1, SRPRB, SRRT, SRSF1, SRSF10, SRSF2, SRSF3, SRSF4, SRSF5, SRSF6, SRSF7, SRSF9, SSBP1, SSR4, SSRP1, ST13, STAT5B, STIP1, STK10, STK11, STK16, STK17A, STK17B, STK26, STK3, STK33, STK35, STK38, STK38L, STK39, STK4, STOML2, STRADA, STRADB, STRAP, STT3A, STT3B, STX7, SUB1, SUCLA2, SUCLG1, SUCLG2, SUGP2, SUMO1, SUPT16H, SUPT5H, SUPT6H, SURF4, SYK, SYNCRIP, TAB1, TAGLN, TAGLN2, TANK, TAOK1, TAOK2, TAOK3, TARDBP, TARS1, TBCA, TBK1, TBKBP1, TBP, TCOF1, TCP1, TEC, TECR, TEK, TESK1, TESK2, TEX10, TF, TFAM, TFB2M, TFG, TFRC, TGFBR1, TGFBR2, TGM3, THOP1, THRAP3, TIMCC, TIMM44, TIMM50, TKT, TLN1, TM9SF3, TMED10, TMED9, TMEM109, TMEM33, TMPO, TMT1A, TMX1, TNIK, TNK1, TNK2, TNPO1, TOMM5, TOP1, TOP2A, TOP2B, TP53RK, TPM1, TPM2, TPM3, TPM4, TPP1, TPPP3, TPR, TPRKB, TPT1, TRA2A, TRA2B, TRAF2, TRAP1, TRIM26, TRIM28, TRIP13, TROAP, TSFM, TSG101, TSR1, TST, TTC14, TTK, TUBB, TUBB3, TUFM, TWF1, TXLNA, TXN, TXNDC5, TXNRD1, TYK2, U2AF2, U2SURP, UBA1, UBAP2L, UBE2G2, UBTF, UCHL1, UGDH, UGGT1, ULK1, ULK3, USP14, USP5, USP7, USP9X, VAC14, VAPA, VARS1, VBP1, VCL, VCP, VDAC1, VDAC2, VIL1, VIM, VPS4A, VTA1, VTN, WDR1, WDR18, WDR44, WEE1, WIZ, XPO1, XPO5, XPO7, XPOT, XRCC5, YARS1, YBX1, YEATS4, YES1, YKT6, YTHDC1, YWHAB, YWHAE, YWHAG, YWHAH, YWHAQ, YWHAZ, ZC3H15, ZC3H18, ZMYND8, ZRANB2
Column: mmc1.xlsx-Lysate_mix_6-gene_name

Paper: PMC12076712 (part 2 of 13)
